Paper: PMC8042097 (part 5 of 5)
Gene lists read by software from the paper's tables and supplementary files (Rummagene). Names were converted to human gene symbols, whatever the organism studied; row order is not kept.

Column: 41467_2021_22225_MOESM5_ESM.xlsx-Sheet1-Unnamed_166
Caption: in vivo (Fig. 1b, c, Supplementary Fig. 1a–e, Supplementary Table 1 and Supplementary data 1–**3**)  Supplementary Data 3
Genes (10): CYBA, CNTN4, ST6GALNAC3, GPR61, GABRG1, NACC2, EPS15, PPP1R16B, KCNJ3, NOTCH3

Column: 41467_2021_22225_MOESM5_ESM.xlsx-Sheet1-Unnamed_167
Caption: in vivo (Fig. 1b, c, Supplementary Fig. 1a–e, Supplementary Table 1 and Supplementary data 1–**3**)  Supplementary Data 3
Genes (10): NADK2, PRDM8, NRM, CNTN2, RSAD2, KCNMB2, OLFML3, PDZRN3, CBS, IL33

Column: 41467_2021_22225_MOESM5_ESM.xlsx-Sheet1-Unnamed_168
Caption: in vivo (Fig. 1b, c, Supplementary Fig. 1a–e, Supplementary Table 1 and Supplementary data 1–**3**)  Supplementary Data 3
Genes (10): KCNT2, EFNA1, FGFR2, ANXA3, MYL4, PLCG2, ASPNAT, CENPK, PRIMA1, GABRA2

Column: 41467_2021_22225_MOESM5_ESM.xlsx-Sheet1-Unnamed_169
Caption: in vivo (Fig. 1b, c, Supplementary Fig. 1a–e, Supplementary Table 1 and Supplementary data 1–**3**)  Supplementary Data 3
Genes (10): PRKCQ, GREM2, CD83, NFATC1, TOP2A, RNASEH2C, NCAN, MTMR2, MATCAP2, EMP2

Column: 41467_2021_22225_MOESM5_ESM.xlsx-Sheet1-Unnamed_170
Caption: in vivo (Fig. 1b, c, Supplementary Fig. 1a–e, Supplementary Table 1 and Supplementary data 1–**3**)  Supplementary Data 3
Genes (10): TRIM67, POLR3E, ACADS, PRR18, INTU, MINAR1, CARTPT, PRKCD, PLEKHH1, NDP

Column: 41467_2021_22225_MOESM5_ESM.xlsx-Sheet1-Unnamed_171
Caption: in vivo (Fig. 1b, c, Supplementary Fig. 1a–e, Supplementary Table 1 and Supplementary data 1–**3**)  Supplementary Data 3
Genes (10): CRACD, SCML2, FOXC1, LYN, IGSF3, PRR5L, MTMR11, NHS, ARSK, TPD52

Column: 41467_2021_22225_MOESM5_ESM.xlsx-Sheet1-Unnamed_172
Caption: in vivo (Fig. 1b, c, Supplementary Fig. 1a–e, Supplementary Table 1 and Supplementary data 1–**3**)  Supplementary Data 3
Genes (10): ZNF804A, ARHGEF3, MAG, HIVEP1, KIAA1217, NLGN3, PROX1, MAP3K14, UAP1L1, PSMC3IP

Column: 41467_2021_22225_MOESM5_ESM.xlsx-Sheet1-Unnamed_173
Caption: in vivo (Fig. 1b, c, Supplementary Fig. 1a–e, Supplementary Table 1 and Supplementary data 1–**3**)  Supplementary Data 3
Genes (10): POU3F2, NPTX2, PTPDC1, SLC29A1, RXRA, NPAS3, PLCL2, ARC, IGF2BP2, ELAPOR1

Column: 41467_2021_22225_MOESM5_ESM.xlsx-Sheet1-Unnamed_174
Caption: in vivo (Fig. 1b, c, Supplementary Fig. 1a–e, Supplementary Table 1 and Supplementary data 1–**3**)  Supplementary Data 3
Genes (8): CEP126, PAQR7, NPR2, AKNA, HAPLN2, SLC17A7, GAMT, CPNE8

Column: 41467_2021_22225_MOESM5_ESM.xlsx-Sheet1-Unnamed_175
Caption: in vivo (Fig. 1b, c, Supplementary Fig. 1a–e, Supplementary Table 1 and Supplementary data 1–**3**)  Supplementary Data 3
Genes (9): RHBDL2, FXN, ATP7B, NQO1, FARP2, NTNG1, TRMT9B, CBS, NKX6-2

Column: 41467_2021_22225_MOESM5_ESM.xlsx-Sheet1-Unnamed_176
Caption: in vivo (Fig. 1b, c, Supplementary Fig. 1a–e, Supplementary Table 1 and Supplementary data 1–**3**)  Supplementary Data 3
Genes (9): CIP2A, EPHA4, DACH1, SYDE2, NR2E1, FZD10, RNF128, TRIM36, MCM2

Column: 41467_2021_22225_MOESM5_ESM.xlsx-Sheet1-Unnamed_177
Caption: in vivo (Fig. 1b, c, Supplementary Fig. 1a–e, Supplementary Table 1 and Supplementary data 1–**3**)  Supplementary Data 3
Genes (9): RTKN, LRP8, EYA1, CPM, ABTB3, KIAA1549, NRG3, MMP2, NTN1

Column: 41467_2021_22225_MOESM5_ESM.xlsx-Sheet1-Unnamed_178
Caption: in vivo (Fig. 1b, c, Supplementary Fig. 1a–e, Supplementary Table 1 and Supplementary data 1–**3**)  Supplementary Data 3
Genes (9): S1PR5, KITLG, DUSP10, MAOB, PTGS1, RASGRP3, H2AC18, NRXN1, ASCL1

Column: 41467_2021_22225_MOESM5_ESM.xlsx-Sheet1-Unnamed_179
Caption: in vivo (Fig. 1b, c, Supplementary Fig. 1a–e, Supplementary Table 1 and Supplementary data 1–**3**)  Supplementary Data 3
Genes (9): CYP4F8, SAPCD2, KLF5, IGFBP3, THBS1, TTYH2, VCAM1, NT5E, ST8SIA1

Column: 41467_2021_22225_MOESM5_ESM.xlsx-Sheet1-Unnamed_180
Caption: in vivo (Fig. 1b, c, Supplementary Fig. 1a–e, Supplementary Table 1 and Supplementary data 1–**3**)  Supplementary Data 3
Genes (8): NTM, GSTM1, KLHL13, P2RX7, RYR2, PLEKHO2, SEC14L5, DNAJC6

Column: 41467_2021_22225_MOESM5_ESM.xlsx-Sheet1-Unnamed_181
Caption: in vivo (Fig. 1b, c, Supplementary Fig. 1a–e, Supplementary Table 1 and Supplementary data 1–**3**)  Supplementary Data 3
Genes (8): CHST7, HR, KLHL29, TULP3, SEMA3C, CENPF, EDN1, NTRK3

Column: 41467_2021_22225_MOESM5_ESM.xlsx-Sheet1-Unnamed_182
Caption: in vivo (Fig. 1b, c, Supplementary Fig. 1a–e, Supplementary Table 1 and Supplementary data 1–**3**)  Supplementary Data 3
Genes (8): BMP7, URM1, OAF, SEMA4B, MYL4, ALDH1L1, LAMA3, SGK2

Column: 41467_2021_22225_MOESM5_ESM.xlsx-Sheet1-Unnamed_183
Caption: in vivo (Fig. 1b, c, Supplementary Fig. 1a–e, Supplementary Table 1 and Supplementary data 1–**3**)  Supplementary Data 3
Genes (8): PDLIM4, SMOX, CDKL2, KIF26B, SH3TC2, LBH, TRPS1, OLFM2

Column: 41467_2021_22225_MOESM5_ESM.xlsx-Sheet1-Unnamed_184
Caption: in vivo (Fig. 1b, c, Supplementary Fig. 1a–e, Supplementary Table 1 and Supplementary data 1–**3**)  Supplementary Data 3
Genes (7): OPHN1, SHC4, SLC29A3, GBP3, PTPN14, CHAC1, FAR2

Column: 41467_2021_22225_MOESM5_ESM.xlsx-Sheet1-Unnamed_185
Caption: in vivo (Fig. 1b, c, Supplementary Fig. 1a–e, Supplementary Table 1 and Supplementary data 1–**3**)  Supplementary Data 3
Genes (7): CDT1, SHISA2, B3GALT1, USP30, LY6E, RASA2, PACRG

Column: 41467_2021_22225_MOESM5_ESM.xlsx-Sheet1-Unnamed_186
Caption: in vivo (Fig. 1b, c, Supplementary Fig. 1a–e, Supplementary Table 1 and Supplementary data 1–**3**)  Supplementary Data 3
Genes (7): PALLD, NEK8, FABP3, LRRTM3, SHROOM4, PPIC, SLC35D1

Column: 41467_2021_22225_MOESM5_ESM.xlsx-Sheet1-Unnamed_187
Caption: in vivo (Fig. 1b, c, Supplementary Fig. 1a–e, Supplementary Table 1 and Supplementary data 1–**3**)  Supplementary Data 3
Genes (7): RBL2, ACBD4, SLC22A15, NID1, PAMR1, PAQR9, GRAMD1C

Column: 41467_2021_22225_MOESM5_ESM.xlsx-Sheet1-Unnamed_188
Caption: in vivo (Fig. 1b, c, Supplementary Fig. 1a–e, Supplementary Table 1 and Supplementary data 1–**3**)  Supplementary Data 3
Genes (7): ADAMTS9, PRKCH, C21orf91, SLC45A3, NRP1, PAX6, FRMD3

Column: 41467_2021_22225_MOESM5_ESM.xlsx-Sheet1-Unnamed_189
Caption: in vivo (Fig. 1b, c, Supplementary Fig. 1a–e, Supplementary Table 1 and Supplementary data 1–**3**)  Supplementary Data 3
Genes (7): GAS2L3, SLC5A11, DCTD, RHOJ, PBXIP1, ARHGAP29, KCNQ2

Column: 41467_2021_22225_MOESM5_ESM.xlsx-Sheet1-Unnamed_190
Caption: in vivo (Fig. 1b, c, Supplementary Fig. 1a–e, Supplementary Table 1 and Supplementary data 1–**3**)  Supplementary Data 3
Genes (7): NEK2, TMEM117, CHN1, SMOC1, PCDHB5, IGDCC4, FGD4

Column: 41467_2021_22225_MOESM5_ESM.xlsx-Sheet1-Unnamed_191
Caption: in vivo (Fig. 1b, c, Supplementary Fig. 1a–e, Supplementary Table 1 and Supplementary data 1–**3**)  Supplementary Data 3
Genes (7): SLC30A10, JPH4, A2M, SNX22, PCDHGC3, SNX6, MEGF11

Column: 41467_2021_22225_MOESM5_ESM.xlsx-Sheet1-Unnamed_192
Caption: in vivo (Fig. 1b, c, Supplementary Fig. 1a–e, Supplementary Table 1 and Supplementary data 1–**3**)  Supplementary Data 3
Genes (7): PLA2G7, TMEM121, SOX10, IRS4, PCYT1B, SALL1, TMOD2

Column: 41467_2021_22225_MOESM5_ESM.xlsx-Sheet1-Unnamed_193
Caption: in vivo (Fig. 1b, c, Supplementary Fig. 1a–e, Supplementary Table 1 and Supplementary data 1–**3**)  Supplementary Data 3
Genes (7): CLDN10, VASH2, PGR, PDGFRA, EHD1, SOX3, NES

Column: 41467_2021_22225_MOESM5_ESM.xlsx-Sheet1-Unnamed_194
Caption: in vivo (Fig. 1b, c, Supplementary Fig. 1a–e, Supplementary Table 1 and Supplementary data 1–**3**)  Supplementary Data 3
Genes (7): TESK2, GALNT3, PDGFB, SOX8, PDK2, FGF1, PDIA5

Column: 41467_2021_22225_MOESM5_ESM.xlsx-Sheet1-Unnamed_195
Caption: in vivo (Fig. 1b, c, Supplementary Fig. 1a–e, Supplementary Table 1 and Supplementary data 1–**3**)  Supplementary Data 3
Genes (7): KCNN3, PLP2, PFKP, PDXK, SPSB1, ENG, CD53

Column: 41467_2021_22225_MOESM5_ESM.xlsx-Sheet1-Unnamed_196
Caption: in vivo (Fig. 1b, c, Supplementary Fig. 1a–e, Supplementary Table 1 and Supplementary data 1–**3**)  Supplementary Data 3
Genes (7): PGM1, LHX2, P2RY13, ST18, LPL, ZNF365, GALNS

Column: 41467_2021_22225_MOESM5_ESM.xlsx-Sheet1-Unnamed_197
Caption: in vivo (Fig. 1b, c, Supplementary Fig. 1a–e, Supplementary Table 1 and Supplementary data 1–**3**)  Supplementary Data 3
Genes (8): STEAP1B, CACNG8, B3GNT5, PHGDH, NAB2, ADGRL2, FOXP1, SEMA5A

Column: 41467_2021_22225_MOESM5_ESM.xlsx-Sheet1-Unnamed_198
Caption: in vivo (Fig. 1b, c, Supplementary Fig. 1a–e, Supplementary Table 1 and Supplementary data 1–**3**)  Supplementary Data 3
Genes (8): STK32A, FAM110D, CILK1, PLPPR5, PHKA1, MELK, ELAPOR2, CREM

Column: 41467_2021_22225_MOESM5_ESM.xlsx-Sheet1-Unnamed_199
Caption: in vivo (Fig. 1b, c, Supplementary Fig. 1a–e, Supplementary Table 1 and Supplementary data 1–**3**)  Supplementary Data 3
Genes (8): RNF128, PLOD2, PPP1R3C, MAPK11, LURAP1L, IL11RA, TAS2R39, DBF4

Column: 41467_2021_22225_MOESM5_ESM.xlsx-Sheet1-Unnamed_200
Caption: in vivo (Fig. 1b, c, Supplementary Fig. 1a–e, Supplementary Table 1 and Supplementary data 1–**3**)  Supplementary Data 3
Genes (8): NR2F2, GPR162, BFSP2, MACROD2, PLSCR4, TAS2R40, CXCL10, P2RY12

Column: 41467_2021_22225_MOESM5_ESM.xlsx-Sheet1-Unnamed_201
Caption: in vivo (Fig. 1b, c, Supplementary Fig. 1a–e, Supplementary Table 1 and Supplementary data 1–**3**)  Supplementary Data 3
Genes (8): POU3F2, MAGED4, PNLIP, BAMBI, IFIH1, ADCY8, TGFA, PPP2R2C

Column: 41467_2021_22225_MOESM5_ESM.xlsx-Sheet1-Unnamed_202
Caption: in vivo (Fig. 1b, c, Supplementary Fig. 1a–e, Supplementary Table 1 and Supplementary data 1–**3**)  Supplementary Data 3
Genes (8): MAGEE2, CP, FAM20A, CDC7, ENTPD1, SLC1A4, THBS2, PLPP3

Column: 41467_2021_22225_MOESM5_ESM.xlsx-Sheet1-Unnamed_203
Caption: in vivo (Fig. 1b, c, Supplementary Fig. 1a–e, Supplementary Table 1 and Supplementary data 1–**3**)  Supplementary Data 3
Genes (8): LIPA, ST6GALNAC5, THBS4, KIF23, ID2, PDLIM1, PPARGC1A, MAL2

Column: 41467_2021_22225_MOESM5_ESM.xlsx-Sheet1-Unnamed_204
Caption: in vivo (Fig. 1b, c, Supplementary Fig. 1a–e, Supplementary Table 1 and Supplementary data 1–**3**)  Supplementary Data 3
Genes (8): MAP7D2, TIMP4, PPP1R1B, DOCK6, IRF8, FGFBP3, DMRTA2, CARD10

Column: 41467_2021_22225_MOESM5_ESM.xlsx-Sheet1-Unnamed_205
Caption: in vivo (Fig. 1b, c, Supplementary Fig. 1a–e, Supplementary Table 1 and Supplementary data 1–**3**)  Supplementary Data 3
Genes (8): B3GNT2, VEGFC, MCF2, TMC7, CYP4F2, ADAMTS20, PPP1R3C, IQGAP3

Column: 41467_2021_22225_MOESM5_ESM.xlsx-Sheet1-Unnamed_206
Caption: in vivo (Fig. 1b, c, Supplementary Fig. 1a–e, Supplementary Table 1 and Supplementary data 1–**3**)  Supplementary Data 3
Genes (8): TMEM125, CLSPN, PSD2, ATP13A4, KITLG, SCARA3, MDGA2, PLP1

Column: 41467_2021_22225_MOESM5_ESM.xlsx-Sheet1-Unnamed_207
Caption: in vivo (Fig. 1b, c, Supplementary Fig. 1a–e, Supplementary Table 1 and Supplementary data 1–**3**)  Supplementary Data 3
Genes (8): PTCH1, STMN2, BCAS1, BMPER, ENTPD2, KIF2C, TMEM171, MEPE

Column: 41467_2021_22225_MOESM5_ESM.xlsx-Sheet1-Unnamed_208
Caption: in vivo (Fig. 1b, c, Supplementary Fig. 1a–e, Supplementary Table 1 and Supplementary data 1–**3**)  Supplementary Data 3
Genes (7): PDGFRA, ARPC1B, EDNRB, PXMP2, MET, TMEM235, CNTNAP4

Column: 41467_2021_22225_MOESM5_ESM.xlsx-Sheet1-Unnamed_209
Caption: in vivo (Fig. 1b, c, Supplementary Fig. 1a–e, Supplementary Table 1 and Supplementary data 1–**3**)  Supplementary Data 3
Genes (8): CHEK1, C1QTNF4, RAI14, MIF, COL6A2, TMEM45A, ST8SIA5, ARHGAP19

Column: 41467_2021_22225_MOESM5_ESM.xlsx-Sheet1-Unnamed_210
Caption: in vivo (Fig. 1b, c, Supplementary Fig. 1a–e, Supplementary Table 1 and Supplementary data 1–**3**)  Supplementary Data 3
Genes (7): RANBP3L, TMTC4, CKAP2, PLEKHG5, IGFBP5, RHOBTB3, DCN

Column: 41467_2021_22225_MOESM5_ESM.xlsx-Sheet1-Unnamed_211
Caption: in vivo (Fig. 1b, c, Supplementary Fig. 1a–e, Supplementary Table 1 and Supplementary data 1–**3**)  Supplementary Data 3
Genes (8): PLEK, RAVER2, TNFAIP6, RASA2, NOS1AP, MND1, SH3D19, PIM1

Column: 41467_2021_22225_MOESM5_ESM.xlsx-Sheet1-Unnamed_212
Caption: in vivo (Fig. 1b, c, Supplementary Fig. 1a–e, Supplementary Table 1 and Supplementary data 1–**3**)  Supplementary Data 3
Genes (7): CHST7, RFX4, TRIM59, BCL11B, KLHL2, PAQR6, MOB4

Column: 41467_2021_22225_MOESM5_ESM.xlsx-Sheet1-Unnamed_213
Caption: in vivo (Fig. 1b, c, Supplementary Fig. 1a–e, Supplementary Table 1 and Supplementary data 1–**3**)  Supplementary Data 3
Genes (6): LAIR1, CBR3, PLLP, LRRC24, RGN, MPP3

Column: 41467_2021_22225_MOESM5_ESM.xlsx-Sheet1-Unnamed_214
Caption: in vivo (Fig. 1b, c, Supplementary Fig. 1a–e, Supplementary Table 1 and Supplementary data 1–**3**)  Supplementary Data 3
Genes (7): ATP6V0A2, RGS20, TNFAIP3, POLG, MRAP2, TSPAN11, PTGIS

Column: 41467_2021_22225_MOESM5_ESM.xlsx-Sheet1-Unnamed_215
Caption: in vivo (Fig. 1b, c, Supplementary Fig. 1a–e, Supplementary Table 1 and Supplementary data 1–**3**)  Supplementary Data 3
Genes (7): MYLIP, CACNA1B, MYO1E, TSPAN8, RHPN2, MRPS25, KIF26A

Column: 41467_2021_22225_MOESM5_ESM.xlsx-Sheet1-Unnamed_216
Caption: in vivo (Fig. 1b, c, Supplementary Fig. 1a–e, Supplementary Table 1 and Supplementary data 1–**3**)  Supplementary Data 3
Genes (6): FOLH1, MYO16, TYMS, KLF15, GPR37, CAMK4

Column: 41467_2021_22225_MOESM5_ESM.xlsx-Sheet1-Unnamed_217
Caption: in vivo (Fig. 1b, c, Supplementary Fig. 1a–e, Supplementary Table 1 and Supplementary data 1–**3**)  Supplementary Data 3
Genes (7): MAL, ABCD2, RORB, ACOT11, CYGB, MYO5B, UGT8

Column: 41467_2021_22225_MOESM5_ESM.xlsx-Sheet1-Unnamed_218
Caption: in vivo (Fig. 1b, c, Supplementary Fig. 1a–e, Supplementary Table 1 and Supplementary data 1–**3**)  Supplementary Data 3
Genes (7): DOCK4, HEG1, MYT1L, RYR3, WSCD1, PCYT1A, SEPTIN6

Column: 41467_2021_22225_MOESM5_ESM.xlsx-Sheet1-Unnamed_219
Caption: in vivo (Fig. 1b, c, Supplementary Fig. 1a–e, Supplementary Table 1 and Supplementary data 1–**3**)  Supplementary Data 3
Genes (7): NAALAD2, LARP6, XYLT1, CD93, SALL2, WWTR1, TLCD1

Column: 41467_2021_22225_MOESM5_ESM.xlsx-Sheet1-Unnamed_220
Caption: in vivo (Fig. 1b, c, Supplementary Fig. 1a–e, Supplementary Table 1 and Supplementary data 1–**3**)  Supplementary Data 3
Genes (7): FRMPD1, SUCLG2, ZNF488, SYNPO, CDC42EP3, NDNF, SCARA3

Column: 41467_2021_22225_MOESM5_ESM.xlsx-Sheet1-Unnamed_221
Caption: in vivo (Fig. 1b, c, Supplementary Fig. 1a–e, Supplementary Table 1 and Supplementary data 1–**3**)  Supplementary Data 3
Genes (6): FCGRT, NEFH, KCNN2, CIB2, SDC2, ENPP4

Column: 41467_2021_22225_MOESM5_ESM.xlsx-Sheet1-Unnamed_222
Caption: in vivo (Fig. 1b, c, Supplementary Fig. 1a–e, Supplementary Table 1 and Supplementary data 1–**3**)  Supplementary Data 3
Genes (6): PPP1R1A, TOR3A, ELOVL7, NEK10, CYB561, SDC4

Column: 41467_2021_22225_MOESM5_ESM.xlsx-Sheet1-Unnamed_223
Caption: in vivo (Fig. 1b, c, Supplementary Fig. 1a–e, Supplementary Table 1 and Supplementary data 1–**3**)  Supplementary Data 3
Genes (6): SEC14L2, CYP4F2, NELL1, FRMD5, TST, SYT5

Column: 41467_2021_22225_MOESM5_ESM.xlsx-Sheet1-Unnamed_224
Caption: in vivo (Fig. 1b, c, Supplementary Fig. 1a–e, Supplementary Table 1 and Supplementary data 1–**3**)  Supplementary Data 3
Genes (6): NEUROD6, CD34, DDR2, SEC22C, SORT1, TMEM71

Column: 41467_2021_22225_MOESM5_ESM.xlsx-Sheet1-Unnamed_225
Caption: in vivo (Fig. 1b, c, Supplementary Fig. 1a–e, Supplementary Table 1 and Supplementary data 1–**3**)  Supplementary Data 3
Genes (6): NUAK1, SLC13A5, NMU, CDC14A, NELL1, SEL1L3

Column: 41467_2021_22225_MOESM5_ESM.xlsx-Sheet1-Unnamed_226
Caption: in vivo (Fig. 1b, c, Supplementary Fig. 1a–e, Supplementary Table 1 and Supplementary data 1–**3**)  Supplementary Data 3
Genes (6): SEMA4A, LGALS3BP, PSD2, NOS1AP, SPOCK1, CPOX

Column: 41467_2021_22225_MOESM5_ESM.xlsx-Sheet1-Unnamed_227
Caption: in vivo (Fig. 1b, c, Supplementary Fig. 1a–e, Supplementary Table 1 and Supplementary data 1–**3**)  Supplementary Data 3
Genes (5): SGCD, RRAS2, CYB5R1, HSPB8, AXL

Column: 41467_2021_22225_MOESM5_ESM.xlsx-Sheet1-Unnamed_228
Caption: in vivo (Fig. 1b, c, Supplementary Fig. 1a–e, Supplementary Table 1 and Supplementary data 1–**3**)  Supplementary Data 3
Genes (6): NPAS4, MFNG, SLC14A1, FOXK1, CFAP90, SLC16A6

Column: 41467_2021_22225_MOESM5_ESM.xlsx-Sheet1-Unnamed_229
Caption: in vivo (Fig. 1b, c, Supplementary Fig. 1a–e, Supplementary Table 1 and Supplementary data 1–**3**)  Supplementary Data 3
Genes (6): SLC16A9, NPNT, GLI2, GPC1, CKMT1B, AKAP12

Column: 41467_2021_22225_MOESM5_ESM.xlsx-Sheet1-Unnamed_230
Caption: in vivo (Fig. 1b, c, Supplementary Fig. 1a–e, Supplementary Table 1 and Supplementary data 1–**3**)  Supplementary Data 3
Genes (6): NPTX1, TSHZ2, LRRC42, MLC1, CDT1, SLC25A18

Column: 41467_2021_22225_MOESM5_ESM.xlsx-Sheet1-Unnamed_231
Caption: in vivo (Fig. 1b, c, Supplementary Fig. 1a–e, Supplementary Table 1 and Supplementary data 1–**3**)  Supplementary Data 3
Genes (6): RGS4, NWD1, APOOL, SLC25A20, NME7, NPTX2

Column: 41467_2021_22225_MOESM5_ESM.xlsx-Sheet1-Unnamed_232
Caption: in vivo (Fig. 1b, c, Supplementary Fig. 1a–e, Supplementary Table 1 and Supplementary data 1–**3**)  Supplementary Data 3
Genes (6): HOOK1, SEMA7A, SLC39A11, SERPINA3, PTPN13, NPY5R

Column: 41467_2021_22225_MOESM5_ESM.xlsx-Sheet1-Unnamed_233
Caption: in vivo (Fig. 1b, c, Supplementary Fig. 1a–e, Supplementary Table 1 and Supplementary data 1–**3**)  Supplementary Data 3
Genes (6): METRNL, SLC39A12, NRG1, PRRT1, GRIN2C, GAS2

Column: 41467_2021_22225_MOESM5_ESM.xlsx-Sheet1-Unnamed_234
Caption: in vivo (Fig. 1b, c, Supplementary Fig. 1a–e, Supplementary Table 1 and Supplementary data 1–**3**)  Supplementary Data 3
Genes (5): SLC4A4, SPEG, KCNJ9, TICAM1, AK1

Column: 41467_2021_22225_MOESM5_ESM.xlsx-Sheet1-Unnamed_235
Caption: in vivo (Fig. 1b, c, Supplementary Fig. 1a–e, Supplementary Table 1 and Supplementary data 1–**3**)  Supplementary Data 3
Genes (6): SLC6A11, ZFYVE21, CXCL14, ACOT9, NT5DC3, TGFBR3

Column: 41467_2021_22225_MOESM5_ESM.xlsx-Sheet1-Unnamed_236
Caption: in vivo (Fig. 1b, c, Supplementary Fig. 1a–e, Supplementary Table 1 and Supplementary data 1–**3**)  Supplementary Data 3
Genes (6): TIMP3, ANXA2, NUDT10, TMEM88, CARHSP1, SLC7A11

Column: 41467_2021_22225_MOESM5_ESM.xlsx-Sheet1-Unnamed_237
Caption: in vivo (Fig. 1b, c, Supplementary Fig. 1a–e, Supplementary Table 1 and Supplementary data 1–**3**)  Supplementary Data 3
Genes (6): CDS1, FMO1, DDR1, SLC7A2, NXPH2, CEBPB

Column: 41467_2021_22225_MOESM5_ESM.xlsx-Sheet1-Unnamed_238
Caption: in vivo (Fig. 1b, c, Supplementary Fig. 1a–e, Supplementary Table 1 and Supplementary data 1–**3**)  Supplementary Data 3
Genes (6): SNED1, C1orf54, IGSF11, SLCO1C1, NPL, TENM1

Column: 41467_2021_22225_MOESM5_ESM.xlsx-Sheet1-Unnamed_239
Caption: in vivo (Fig. 1b, c, Supplementary Fig. 1a–e, Supplementary Table 1 and Supplementary data 1–**3**)  Supplementary Data 3
Genes (6): TENM2, SERPINB9, SLITRK2, ZIC1, ASAH2, HAPLN1

Column: 41467_2021_22225_MOESM5_ESM.xlsx-Sheet1-Unnamed_240
Caption: in vivo (Fig. 1b, c, Supplementary Fig. 1a–e, Supplementary Table 1 and Supplementary data 1–**3**)  Supplementary Data 3
Genes (5): PARVA, COL8A1, SOX2, APLN, TSPAN33

Column: 41467_2021_22225_MOESM5_ESM.xlsx-Sheet1-Unnamed_241
Caption: in vivo (Fig. 1b, c, Supplementary Fig. 1a–e, Supplementary Table 1 and Supplementary data 1–**3**)  Supplementary Data 3
Genes (6): OR2L13, CTSH, DOCK7, QPCT, SOX5, FKBP10

Column: 41467_2021_22225_MOESM5_ESM.xlsx-Sheet1-Unnamed_242
Caption: in vivo (Fig. 1b, c, Supplementary Fig. 1a–e, Supplementary Table 1 and Supplementary data 1–**3**)  Supplementary Data 3
Genes (6): HSD11B1, GBP6, SOX9, OSBPL10, TACR3, IPPK

Column: 41467_2021_22225_MOESM5_ESM.xlsx-Sheet1-Unnamed_243
Caption: in vivo (Fig. 1b, c, Supplementary Fig. 1a–e, Supplementary Table 1 and Supplementary data 1–**3**)  Supplementary Data 3
Genes (6): SPON1, GPR83, CLDN5, C4B, OSCP1, EFHD1

Column: 41467_2021_22225_MOESM5_ESM.xlsx-Sheet1-Unnamed_244
Caption: in vivo (Fig. 1b, c, Supplementary Fig. 1a–e, Supplementary Table 1 and Supplementary data 1–**3**)  Supplementary Data 3
Genes (6): FAIM2, ZNF462, STK33, ADHFE1, P4HA2, CHD9

Column: 41467_2021_22225_MOESM5_ESM.xlsx-Sheet1-Unnamed_245
Caption: in vivo (Fig. 1b, c, Supplementary Fig. 1a–e, Supplementary Table 1 and Supplementary data 1–**3**)  Supplementary Data 3
Genes (6): PANX1, ARHGEF26, LRP4, PAK5, HCRTR1, STON2

Column: 41467_2021_22225_MOESM5_ESM.xlsx-Sheet1-Unnamed_247
Caption: in vivo (Fig. 1b, c, Supplementary Fig. 1a–e, Supplementary Table 1 and Supplementary data 1–**3**)  Supplementary Data 3
Genes (5): PLEKHF1, PRKN, TCFL5, SYT12, KIAA0319

Column: 41467_2021_22225_MOESM5_ESM.xlsx-Sheet1-Unnamed_248
Caption: in vivo (Fig. 1b, c, Supplementary Fig. 1a–e, Supplementary Table 1 and Supplementary data 1–**3**)  Supplementary Data 3
Genes (5): TGFB2, NR2E1, PCDH11Y, CCDC134, PPP1R1B

Column: 41467_2021_22225_MOESM5_ESM.xlsx-Sheet1-Unnamed_249
Caption: in vivo (Fig. 1b, c, Supplementary Fig. 1a–e, Supplementary Table 1 and Supplementary data 1–**3**)  Supplementary Data 3
Genes (5): RAPGEF4, EIF4EBP1, PCDH18, TGFB3, NOS3

Column: 41467_2021_22225_MOESM5_ESM.xlsx-Sheet1-Unnamed_250
Caption: in vivo (Fig. 1b, c, Supplementary Fig. 1a–e, Supplementary Table 1 and Supplementary data 1–**3**)  Supplementary Data 3
Genes (5): LONRF3, KIAA1549L, PCDH19, TLCD1, SYNPR

Column: 41467_2021_22225_MOESM5_ESM.xlsx-Sheet1-Unnamed_251
Caption: in vivo (Fig. 1b, c, Supplementary Fig. 1a–e, Supplementary Table 1 and Supplementary data 1–**3**)  Supplementary Data 3
Genes (5): ST3GAL2, TLE1, UNC5B, PCDH20, USP27X

Column: 41467_2021_22225_MOESM5_ESM.xlsx-Sheet1-Unnamed_252
Caption: in vivo (Fig. 1b, c, Supplementary Fig. 1a–e, Supplementary Table 1 and Supplementary data 1–**3**)  Supplementary Data 3
Genes (5): PCDH8, SLC7A14, PXMP4, TMEM132B, ISLR

Column: 41467_2021_22225_MOESM5_ESM.xlsx-Sheet1-Unnamed_253
Caption: in vivo (Fig. 1b, c, Supplementary Fig. 1a–e, Supplementary Table 1 and Supplementary data 1–**3**)  Supplementary Data 3
Genes (5): TMEM47, PCDHA1, ENTPD5, HMGCLL1, SYT13

Column: 41467_2021_22225_MOESM5_ESM.xlsx-Sheet1-Unnamed_254
Caption: in vivo (Fig. 1b, c, Supplementary Fig. 1a–e, Supplementary Table 1 and Supplementary data 1–**3**)  Supplementary Data 3
Genes (5): SDK2, GNG2, DMPK, PCSK1, TMEM98

Column: 41467_2021_22225_MOESM5_ESM.xlsx-Sheet1-Unnamed_255
Caption: in vivo (Fig. 1b, c, Supplementary Fig. 1a–e, Supplementary Table 1 and Supplementary data 1–**3**)  Supplementary Data 3
Genes (5): PLCXD3, HMGCS2, TPCN1, NKX2-2, PDE2A

Column: 41467_2021_22225_MOESM5_ESM.xlsx-Sheet1-Unnamed_256
Caption: in vivo (Fig. 1b, c, Supplementary Fig. 1a–e, Supplementary Table 1 and Supplementary data 1–**3**)  Supplementary Data 3
Genes (5): SV2B, PDF, LGI3, CRIM1, TPD52L1

Column: 41467_2021_22225_MOESM5_ESM.xlsx-Sheet1-Unnamed_257
Caption: in vivo (Fig. 1b, c, Supplementary Fig. 1a–e, Supplementary Table 1 and Supplementary data 1–**3**)  Supplementary Data 3
Genes (5): ARK2C, SLC8A3, AGL, PENK, TRIL

Column: 41467_2021_22225_MOESM5_ESM.xlsx-Sheet1-Unnamed_258
Caption: in vivo (Fig. 1b, c, Supplementary Fig. 1a–e, Supplementary Table 1 and Supplementary data 1–**3**)  Supplementary Data 3
Genes (5): TMEFF2, PKP2, TRPM3, IL17RD, PRKD2

Column: 41467_2021_22225_MOESM5_ESM.xlsx-Sheet1-Unnamed_259
Caption: in vivo (Fig. 1b, c, Supplementary Fig. 1a–e, Supplementary Table 1 and Supplementary data 1–**3**)  Supplementary Data 3
Genes (5): TRPS1, PLCB4, SYPL1, APOLD1, PFN4

Column: 41467_2021_22225_MOESM5_ESM.xlsx-Sheet1-Unnamed_260
Caption: in vivo (Fig. 1b, c, Supplementary Fig. 1a–e, Supplementary Table 1 and Supplementary data 1–**3**)  Supplementary Data 3
Genes (5): OPLAH, CALN1, PLCH1, GAL3ST1, TTLL4

Column: 41467_2021_22225_MOESM5_ESM.xlsx-Sheet1-Unnamed_261
Caption: in vivo (Fig. 1b, c, Supplementary Fig. 1a–e, Supplementary Table 1 and Supplementary data 1–**3**)  Supplementary Data 3
Genes (5): RIN1, PLXNA4, LGI1, NKAIN3, OPCML

Column: 41467_2021_22225_MOESM5_ESM.xlsx-Sheet1-Unnamed_262
Caption: in vivo (Fig. 1b, c, Supplementary Fig. 1a–e, Supplementary Table 1 and Supplementary data 1–**3**)  Supplementary Data 3
Genes (5): CTNNAL1, PPP1R1C, ACHE, VAV3, GJB6

Column: 41467_2021_22225_MOESM5_ESM.xlsx-Sheet1-Unnamed_264
Caption: in vivo (Fig. 1b, c, Supplementary Fig. 1a–e, Supplementary Table 1 and Supplementary data 1–**3**)  Supplementary Data 3
Genes (5): PTH2R, ACSBG1, WDR17, FBXL2, LDAF1

Column: 41467_2021_22225_MOESM5_ESM.xlsx-Sheet1-Unnamed_265
Caption: in vivo (Fig. 1b, c, Supplementary Fig. 1a–e, Supplementary Table 1 and Supplementary data 1–**3**)  Supplementary Data 3
Genes (5): BLVRB, WFS1, PDE8A, VAMP1, PTHLH

Column: 41467_2021_22225_MOESM5_ESM.xlsx-Sheet1-Unnamed_266
Caption: in vivo (Fig. 1b, c, Supplementary Fig. 1a–e, Supplementary Table 1 and Supplementary data 1–**3**)  Supplementary Data 3
Genes (5): ATG4C, WWC1, PTPN3, FADS6, ECM1

Column: 41467_2021_22225_MOESM5_ESM.xlsx-Sheet1-Unnamed_267
Caption: in vivo (Fig. 1b, c, Supplementary Fig. 1a–e, Supplementary Table 1 and Supplementary data 1–**3**)  Supplementary Data 3
Genes (5): HPCA, AFAP1L1, ZCCHC24, FADS3, PTPRT

Column: 41467_2021_22225_MOESM5_ESM.xlsx-Sheet1-Unnamed_268
Caption: in vivo (Fig. 1b, c, Supplementary Fig. 1a–e, Supplementary Table 1 and Supplementary data 1–**3**)  Supplementary Data 3
Genes (5): COL4A5, ASTN2, PVALB, FA2H, ZFHX4

Column: 41467_2021_22225_MOESM5_ESM.xlsx-Sheet1-Unnamed_269
Caption: in vivo (Fig. 1b, c, Supplementary Fig. 1a–e, Supplementary Table 1 and Supplementary data 1–**3**)  Supplementary Data 3
Genes (5): YAP1, RAB15, TMTC4, ZHX3, TMEM98

Column: 41467_2021_22225_MOESM5_ESM.xlsx-Sheet1-Unnamed_270
Caption: in vivo (Fig. 1b, c, Supplementary Fig. 1a–e, Supplementary Table 1 and Supplementary data 1–**3**)  Supplementary Data 3
Genes (5): ZNRF3, TMEFF1, NPAS4, RAB9B, LCAT
